Paper: PMC11532546
Source: Rummagene, which extracts columns of genes from supplementary tables. Genes are given as human symbols even where the study used another organism, and not in the table's order.

Column: mmc1.docx-1-Gene
Genes (10): METTL16 MYH7B MYOD1 MYOG SOX6 TNNC1 TNNC2 TNNI1 TNNT1 TNNT3
